Paper: PMC3835122
Source: Rummagene, which extracts columns of genes from supplementary tables. Genes are given as human symbols even where the study used another organism, and not in the table's order.

Column: cancers-02-01125.nxml--Symbol
Caption: A selection of biomarkers is listed in Table 1 & **Table 2**  Potential urine markers for monitoring prostate cancer, modified from Jamaspishvili et al. [57]DNA8-OhdGANXA3BHUAEF3GSTP1LOHMCM5MMP9PIPPSAS100A9SARSRD5A2TERTTMSB15AVEGF
Genes (10): MMP9, F3, MCM5, TERT, SRD5A2, TMSB15A, PIP, GSTP1, S100A9, ANXA3
